Paper: PMC11416080
Source: Rummagene, which extracts columns of genes from supplementary tables. Genes are given as human symbols even where the study used another organism, and not in the table's order.

Column: CTM2-14-e70023-s002.docx-1-Hallmark_of_hypoxia
Genes (200): SLC6A6, JMJD6, CSRP2, IL6, NDST2, HK2, ENO3, P4HA2, TNFAIP3, PFKL, SLC37A4, NEDD4L, HDLBP, GBE1, DPYSL4, GCK, GPC1, SDC4, GAA, MT2A, KLF7, PKLR, NFIL3, IRS2, CCN2, DDIT3, UGP2, ERRFI1, KDM3A, CAV1, S100A4, GAPDHS, LALBA, FOXO3, IGFBP1, STC1, CHST3, GALK1, TES, TGFBI, GPI, MXI1, DDIT4, TGFB3, NDRG1, SIAH2, STBD1, CHST2, ALDOB, SAP30, KLF6, NCAN, COL5A1, ALDOA, SLC25A1, VEGFA, IER3, PPP1R3C, PDK3, CDKN1A, CA12, GCNT2, HACL2, B3GALT6, MIF, ADM, TPST2, HS3ST1, LOX, ACKR3, PRDX5, SLC2A1, F3, FOSL2, IGFBP3, SDC3, TKTL1, ALDOC, RORA, XPNPEP1, PFKFB3, PDK1, TPBG, BGN, TPI1, PCK1, PGF, BRS3, BTG1, DCN, TPD52, P4HA1, NDST1, CCN1, EFNA1, VHL, LXN, TGM2, SLC2A3, NOCT, LDHA, CP, BCAN, PNRC1, PDGFB, CDKN1B, PPP1R15A, GYS1, AKAP12, SDC2, BHLHE40, BNIP3L, NAGK, HOXB9, EGFR, PGM1, CAVIN1, VLDLR, TIPARP, CASP6, PHKG1, EFNA3, SRPX, HMOX1, ISG20, JUN, INHA, GAPDH, ANKZF1, ZFP36, NR3C1, KLHL24, AMPD3, CXCR4, PLAUR, ZNF292, DTNA, ENO2, CITED2, PFKP, TMEM45A, ANXA2, MAFF, CDKN1C, SULT2B1, HSPA5, PRKCA, FOS, SERPINE1, SELENBP1, ETS1, LARGE1, IDS, WSB1, MT1E, LDHC, ATF3, MYH9, PLIN2, PIM1, PLAC8, STC2, KIF5A, PKP1, RRAGD, KDELR3, CCN5, SLC2A5, ATP7A, FBP1, GLRX, PPARGC1A, PYGM, GPC4, PPFIA4, CAVIN3, DUSP1, ADORA2B, ANGPTL4, PGM2, AK4, HK1, HAS1, ERO1A, B4GALNT2, GPC3, FAM162A, BCL2, RBPJ, MAP3K1, GRHPR, SCARB1, ENO1, HEXA, PAM, PGK1, EXT1, EDN2, PGAM2, CCNG2

Column: CTM2-14-e70023-s002.docx-1-Response_to_oxygen_level
Genes (152): CASR, E2F1, SIRT2, TP53, ATF4, NOTCH1, NDUFS2, PDK1, MDM4, CHCHD2, EGLN2, EPHA4, NDRG1, ATP6AP1, ACAA2, PTEN, CD34, POU4F2, ROCK2, CCNA2, SFRP1, SRC, BAD, ENDOG, CFLAR, RBPJ, BMP7, MGARP, PMAIP1, AQP3, MTOR, FAM162A, SLC2A4, BNIP3L, RORA, EGR1, MT3, VMA22, STOX1, ATP6V1G1, VEGFA, KCNMB1, VASN, PDK3, KCNK2, PPARD, HP1BP3, ZFP36L1, HYOU1, FOXO3, TSC1, TMBIM6, KCNK3, UCN3, NOX1, EDN1, ANGPT4, BNIP3, PIK3CB, BRIP1, SIRT1, MYOD1, OPRD1, ATF2, ATP7A, HIF1A, PCK1, TBL2, CBL, EGLN1, FAS, PRKCE, TWIST1, FOXO1, SUV39H1, HIF1AN, PGK1, AKT1, NKX3-1, TERT, STUB1, HIPK2, ATP6V0D1, AIFM1, CPEB1, AK4, NOP53, PTGS2, PICK1, SLC29A1, STC1, CPEB2, EGLN3, MPL, NDNF, NPEPPS, CITED2, ATG7, MYC, CAV1, ENO1, PHB2, SIRT4, STC2, MIEF1, GATA6, PINK1, P4HB, EEF2K, PPARG, SUV39H2, CYBB, PTGIS, SCN2A, ERO1A, ATP6V1A, LMNA, TREM2, ADAM8, AJUBA, VMA12, PRKAA1, DDAH1, VHL, CPEB4, IRAK1, SLC9A1, AQP1, SLC8A1, PLK3, HILPDA, KCND2, UBQLN1, ATP6V0A2, CLCA1, HMOX1, BCL2, RWDD3, MDM2, RGCC, FABP1, DNMT3A, SLC8A3, EPAS1, TIGAR, BACH1, CARD16, NOL3, FMN2, USP19, NFE2L2, GNGT1

Column: CTM2-14-e70023-s002.docx-1-Cellular_response_to_oxygen_level
Genes (126): EP300, GNB1, HIGD1A, OGT, CBS, ADAM8, PDK1, ATP6V1G1, VMA12, EGLN1, NDUFS2, ATP6V0A2, RBPJ, POU4F2, KCNK3, PIK3CB, TERT, MYOD1, ATP6V1A, ROCK2, PDK3, TWIST1, VASN, KCNK2, IREB2, SLC2A4, NDUFS4, EGR1, NFE2L2, PTEN, TREM2, EPAS1, CPEB2, KCND2, STOX1, MYC, PLK3, TBL2, DDAH1, FNDC1, PRKCE, TP53, UBQLN1, MLST8, HIF3A, SCN2A, MAP2K1, CITED2, CAV1, NDP, GNGT1, PTGIS, CPEB1, SUV39H2, COMMD1, ATG7, AKT1, ENO1, OPRD1, RWDD3, PPARG, SIRT2, FAM162A, PICK1, NKX3-1, ATP6V0D1, AQP1, MTOR, GATA6, EIF4EBP1, PPARD, BCL2, CR1L, BNIP3, CD34, VMA22, NDNF, EPHA4, RPTOR, RTN4, VHL, FMN2, NPEPPS, NOX1, NOL3, BAD, TIGAR, USP19, HYOU1, EGLN3, BNIP3L, AQP3, HP1BP3, CYBB, EGLN2, FOXO1, VEGFA, SLC9A1, SLC8A3, SDHD, STUB1, NOP53, MGARP, ZFP36L1, TSC1, P4HB, ATF2, SIRT1, VLDLR, ADRB2, CPEB4, NOTCH1, SUV39H1, ADO, KDM6A, AK4, FAS, HIF1A, AJUBA, RGCC, ATP6AP1, TMBIM6, RORA, PGK1, PINK1, FABP1

Column: CTM2-14-e70023-s002.docx-1-Response_to_hypoxia
Genes (213): EPHA4, PPARA, CPEB2, ALKBH5, LIMD1, KDM6A, RTN4, CIAO3, CYBB, CR1L, KCND2, PIK3CB, CHRNB2, NOL3, ROCK2, DPP4, SMAD3, FLT1, CD34, KDR, HP1BP3, VLDLR, TM9SF4, EPAS1, AGER, EP300, ABAT, CASP1, HIGD1A, PDK1, EPO, EGLN1, STUB1, EGLN3, ANGPT4, PGF, NFE2L2, KCNMA1, BCL2, HMOX1, ARNT, RGCC, ITPR2, NPEPPS, TIGAR, NF1, EGLN2, AKT1, WTIP, RWDD3, AQP3, UCP3, HIF1A, VEGFB, USP19, PRKCE, SLC9A1, MGARP, OGT, IL3, BIRC2, DRD2, AJUBA, PLD2, SLC8A1, COMMD1, MYC, MECP2, PPARG, VEGFD, FMN2, AQP1, PLAU, USF1, AK4, EDN1, SLC8A3, GNB1, TBL2, SCAP, ARNT2, ACAA2, ZFP36L1, CHRNA4, VEGFA, PGK1, PLAT, SLC2A8, SCN2A, EIF4EBP1, PPARGC1A, ITPR1, TACC3, RORA, STOX1, BAD, CAMK2G, PPARD, LCT, TGFB2, MT3, MTOR, FNDC1, TMBIM6, PYGM, PDK3, PML, BMP2, MB, KCNK3, RPTOR, IL18, MAP2K1, ADA, EDNRA, NR4A2, ALAS2, PTGIS, SMAD4, CD24, DDAH1, RBPJ, MLST8, RYR2, REST, VASN, P2RX3, SUV39H1, DDIT4, PAK1, NGB, RAF1, FZD4, ATF2, CITED2, ECE1, ADO, PINK1, NDP, NFATC3, HYOU1, PIN1, TP53, TGFB3, UCP2, ANG, VEGFC, ADAM17, CRYAA, UBQLN1, PRMT2, TERT, CAV1, PTEN, P2RX2, P4HB, ADAM8, CD38, CRHR1, FUNDC1, LOXL2, VHL, NDNF, GNGT1, CREB1, SIRT1, EGR1, NOS2, TREM2, PLEKHN1, ENO1, CBS, ADORA1, CPEB1, ATM, BNIP3L, SLC11A2, ENG, MMP2, RYR1, ACOT2, NKX3-1, OPRD1, PRKCB, FAM162A, CAT, FOSL2, ADRB2, SIRT2, CAMK2D, GRIN2B, BNIP3, CBFA2T3, NOP53, ATP1B1, WDR83, TSC2, HIF3A, SDHD, ALDH3A1, GATA6, SLC2A4, NOTCH1, FABP1, TEK, KCNK2, HMOX2, CRYAB, TWIST1, PLK3, SUV39H2, SOD3, TH

Column: CTM2-14-e70023-s002.docx-1-Cellular_response_to_hypoxia
Genes (107): ACAA2, CPEB2, EP300, MGARP, VEGFA, AQP3, TWIST1, RGCC, EGLN1, EPAS1, USP19, SIRT1, ADAM8, CBS, ADO, TIGAR, TERT, NKX3-1, EPHA4, KCND2, SLC2A4, RTN4, BAD, OPRD1, TREM2, TP53, MTOR, CPEB1, GATA6, SIRT2, PRKCE, HIF3A, BNIP3, RBPJ, FAM162A, PLK3, KCNK3, AJUBA, HYOU1, TMBIM6, RPTOR, CR1L, PPARD, EGR1, GNB1, AKT1, RWDD3, P4HB, ENO1, AQP1, VHL, NFE2L2, FABP1, NOL3, HIF1A, HIGD1A, BCL2, PGK1, OGT, PINK1, MAP2K1, MYC, NOP53, UBQLN1, PTGIS, PIK3CB, SCN2A, PDK3, FMN2, NOTCH1, VLDLR, CYBB, RORA, PDK1, MLST8, FNDC1, NPEPPS, SUV39H1, COMMD1, SUV39H2, CD34, EGLN3, ATF2, GNGT1, VASN, HP1BP3, NDP, ADRB2, STOX1, SDHD, KCNK2, CITED2, ZFP36L1, STUB1, PTEN, DDAH1, EIF4EBP1, SLC9A1, ROCK2, TBL2, PPARG, AK4, EGLN2, KDM6A, NDNF, SLC8A3, BNIP3L
